Source: Rummagene, which extracts columns of genes from supplementary tables. Genes are given as human symbols even where the study used another organism, and not in the table's order.

Genes (13): PLA2G1B, PLA2G4C, PLA2G12A, PLA2G5, PLA2G6, PLA2G2D, PLAAT3, PLA2G2E, PLA2G10, PLA2G7, PLA2G12B, PLA2G2A, PLA2G4D
Column: cmar-11-3139.nxml--PLA2Gs
Caption: addition, we analyzed the correlation of PLA2G5 gene expression with EMT marker gene expression (**Table 6**)  The correlation of PLA2G5 expression with the expression of EMT markersPearson’s rCDH2VIMFN1SNAI1SNAI2TWIST1TWIST2

Genes (7): FN1, VIM, CDH2, TWIST1, SNAI2, TWIST2, SNAI1
Column: cmar-11-3139.nxml--EMT_markers

Paper: PMC6489671
